Paper: PMC10348715 (part 1 of 2)
Gene lists read by software from the paper's tables and supplementary files (Rummagene). Names were converted to human gene symbols, whatever the organism studied; row order is not kept.

Column: Table2.XLSX-T2-Ensembl_gene_ID; Table2.XLSX-T3-List2_DETs_ADvsOld
Caption: Click here for additional data file
Genes (746): ERI3, CNBD2, ZNF221, GRWD1, DNAH9, CLN8, PCDHAC2, ZMIZ2, GTPBP10, STK11, ADAMTSL5, NT5DC1, GREB1, THUMPD2, SPIB, H2BC4, DSN1, HECTD1, EXT2, MVB12B, FGF6, MAP3K7, ERMAP, SMCO2, KIF13B, ZNF646, PHGDH, CEP192, PARD3B, EDC3, SF3B6, NFXL1, CROCC2, PLK1, RBM4B, TRIM41, HPS1, DNLZ, HOMER3, GGN, DNAJC11, HMGN2, NNAT, HNRNPL, STPG3, SART1, SACK1D, MUC19, DEPP1, SMIM35, INTS9, ZNF461, ANKRA2, COQ8A, TMEM161A, HID1, EIF3A, SMAD9, NECAB2, TMC8, SIPA1L2, FTCDNL1, TP53, SLC67A2, TCL1B, VIPR1, ZNF575, GTF2B, NLGN1, STX1B, TMEM218, PSMD12, SOCS3, BACH1, ANKRD26, DNAJB5, REEP1, SMIM36, MTCP1, SNX7, ALG14, SMIM12, ADAM11, NOTUM, SLC9D1, RECQL5, TRIM32, PLVAP, INO80B, GALNS, BMAL1, TUBB2B, GOLGA1, LIPT1, LRP5, CEP295, RIMBP3, SIRT4, OR51B6, PTGFRN, DIAPH3, DDX24, MSR1, LPAR6, GIMAP8, GREP1, TPGS1, RBL1, CFB, TOP3B, TYW1, HS3ST4, HYAL1, RD3L, GARS1, C5orf22, RTKN, TRIM66, MIXL1, APPBP2, ACKR2, CLPX, TBR1, NFX1, MUC1, CDK20, UPP1, PIK3C2B, LDAH, DCTN6, SHQ1, SYT5, PUS7L, TFG, SULT1C2, MNMIP1, SYT16, MAP1LC3C, CAP2, GPR19, MARK3, ASCL2, ZNF438, CD58, ITIH1, PBX2, NEK5, RGPD3, MTHFD1L, LRRC19, TRIM22, LAMA3, SLC25A19, SPTBN5, SYCP2, HUS1, KCNAB1, PML, MAB21L1, ZNF253, ICAM1, C1QTNF1, COX6B2, LARP1, H4C13, SEMA3A, TUT4, OR2L3, ZNF682, GREB1L, MYZAP, RPS6KC1, NOS2, RALGPS1, HAGHL, PHYHIP, CYP1B1, BGN, SLC12A4, SETX, EIF4A2, PLEKHA8, DAPK2, CREG2, SLC67A1, SMARCA5, THAP4, FOXP3, KIF12, ZFP41, PHF21A, PAFAH1B1, DGKK, SCAF8, ZNF282, CTDSPL2, HK2, PPEF2, NKAP, ADAT3, AP3M2, USHBP1, ABTB2, YJEFN3, CCNB3, ZNF99, TMEM45B, ATP13A3, ZBTB8B, QRSL1, CCDC159, TEDC1, CHRNE, CEACAM1, SCRG1, HLA-DMA, DMD, SEMA3D, PPP1R37, TMSB15C, OTUD3, CAMSAP1, ADAM21, SENP3, H2AC17, PSD2, NCK1, DYNLT1, TMEM187, SSPN, TMEM79, ATOH8, E2F6, PRKACA, PSMC2, ZNF512, NUDT10, CX3CR1, ADPRHL1, HDLBP, NEB, SMARCAD1, TRIM26, LMTK1, OR52W1, ACOT2, EPHB3, CYP2C9, MTARC2, HS3ST1, EXOC2, NUP54, GOLGA8N, WDR48, TSKS, ARMH4, PI3, FBN3, CCDC88A, HGS, STC1, BDH2, EDEM3, ATP5MF-PTCD1, LRRC10B, LETMD1, HNRNPUL1, VIRMA, ARHGEF37, RARS2, RPN2, ARK2C, RPS19BP1, WARS2, DNASE1L1, COL14A1, TEDC2, PDE8A, SULF1, ZSCAN12, DNAJC19, GOLGA6L10, LPIN3, LINGO3, NIBAN3, GBP3, KLRC1, LYSMD3, CHAF1A, GTF2IRD1, SETDB1, VWCE, TEK, SNX11, GASK1A, OGN, ALDH1A1, TRABD2B, PTPRD, TOMM5, DNAH12, PRKCG, JRKL, KATNAL2, ANKRD18A, COL24A1, CASP3, LHPP, TNK2, CFAP263, MRPL17, RAB3IL1, PRPS2, CAMSAP3, LGI3, SIGLEC12, ZNF771, SRGAP2C, CHRNG, C1QTNF8, PABIR1, GFRAL, GTF3C4, ERI2, DPYS, CREBZF, FGFBP2, USP36, NR3C2, NOP16, CUL9, NF1, PTCD1, UBE4A, GAD2, TIGIT, NYNRIN, NR1D1, METTL23, KIF21A, NES, HEG1, BRD7, SDC3, CATSPERB, PROX1, PHF24, ZNF462, TBC1D8B, GRIK4, TCEANC2, ABCA7, NETO1, EMX1, ACTR5, THY1, PSEN2, PACSIN3, ROS1, UBFD1, NIF3L1, IGFBP2, DTX2, TNFAIP3, PHYH, CILP, IFT81, GRIA4, ADAM32, ZRANB3, WDR17, TMEM184B, DGCR2, FAHD2A, VAT1L, EHBP1L1, HNF4A, FXN, CSMD3, CRYBG3, GALNT15, FTSJ3, XG, GABRA5, BAZ1A, CSNK1G2, FAIM2, CEP83, SLC38A6, AJUBA, RALGAPB, EXOC5, KIAA1328, RTN4R, TRIM37, TRO, ABHD6, CCNI2, ZNF613, RFT1, GDAP1, SARDH, CRIP1, PGBD1, CSNK2A1, PLA2G4B, SNRNP25, NDE1, XAB2, PERCC1, ALKBH4, TMEM208, LACTB2, BTN1A1, USP43, RANBP6, PELI1, VSTM4, FSTL4, KNOP1, USP42, ACIN1, HUNK, MTDH, BOD1, SPAG17, H4C8, CCT2, HDAC10, NUB1, SYT13, PACRG, ACTC1, HNRNPAB, SLC4A2, SLC6A15, USP15, CYP17A1, MRPS17, ASTE1, ZNF446, NUP210L, COL9A2, RASA2, ARHGAP15, RHBDL3, S100PBP, CDK5R2, SLC9A2, ZNF688, GRPEL1, FNTA, FEM1B, LYST, GPT2, NLN, AMT, PROZ, CMC2, FSD1, COL27A1, ANKZF1, FIZ1, GUF1, CMTR2, SORCS2, RHBDL1, RUNX1T1, ZCCHC18, ARL11, ACSBG2, SRRM3, NR1I3, ARG2, ARRDC1, UBA3, ABCA9, SCN2B, SH3TC1, ATP5MK, LMO3, RBIS, ARL6, TMEM156, TAC1, IFT80, XRRA1, ATP5PF, KAT2A, MIPOL1, PRR5, FOXRED1, GEN1, POP4, KCNMB4, XIAP, CCDC149, SDHAF1, TPM2, ADAMTS3, FHAD1, L3MBTL3, PPP2R3C, RASSF6, CST7, GOLGA7B, STYX, ZNF257, SCGB3A2, SARAF, MGST2, CDC42BPG, HEATR3, FBN1, PIEZO2, ARHGAP28, SLC7A6, GPLD1, MFN1, TAF4, USP38, TMEM33, PLPPR3, PARD6B, SPTSSB, SH3RF1, TMEM160, PUS10, SLC68A1, ADCY2, MAU2, TMEM120B, ERP44, FAM217B, MIS12, FAM131B, SRRM1, NAPB, GADD45G, TEX9, FEZ1, AGAP1, TGFB2, FILIP1L, LSM8, RAB42, ATR, TMOD1, MED26, SEMA5A, GDF15, PTDSS2, MAPDA, POMP, PEG10, LRRC2, ZNF442, SOAT1, SYP, DEF6, ZNF517, POGZ, IDE, LGR4, RP1, COL4A6, EPB41L4A, VPS35L, NTN4, PDIK1L, EPHX1, GPR37L1, SIX5, DTX1, TMCO1, TCEAL4, BLM, TNFRSF11A, SLC1A7, HBA2, RHPN1, ANAPC13, PSMB8, PSMD11, TMEM14B, ACP5, UPF1, IRF7, ATP9B, RBFOX1, OBSL1, SLC38A4, ARGFX, ACTN2, CASP5, ZNF665, PBDC1, HDDC3, ENAH, DISP3, ZNF426, ADGRD1, PPARGC1A, METTL6, KCND2, HERC2, COG7, G6PC1, SUB1, PCDHA3, LMNTD2, NINL, C17orf107, ZAP70, ESR2, SPMIP1, MRPL45, CIMAP2, TOGARAM1, LGALS9B, NOC3L, CCDC191, SYT7, NDUFAF6, NFIX, SLC31A1, ZNF208, FBXL19, UBR3, ZNF599, SMC3, U2AF2, LAMTOR5, TMPRSS5, CFAP45, GYPC, RUNX2, CDC40, PNRC2, PARN, TMIGD2, ADRB2, ZC3HC1, NAF1, HEMGN, TUBE1, R3HDM2, GXYLT2, EOLA2, SIX1, RBM25, CISD1, CYP2C18, GRAP, PCLO, RGMA, IFT22, ASXL1, KCNQ1, HSPBP1, MESP1, ZNF17, NHEJ1, RSU1, LTBP2, LRRC45, HIVEP3, ERCC4, NTN3, CD200R1, MMRN2, ATAD3B, EDC4, ZNF432, PPIL3, FAHD1, DECR2, GCOM1, CD82, CACNA1G, LSM4, CKB, SLC38A10, PYROXD1, NUBP2, MALT1, CLEC2L, VPS13C, CDV3, CD86, NDRG4, GRIK5, GAREM2, ZNF383, GABRA1, TGFBI, OR5H1, ASIC1, ARHGAP12, UMOD, YME1L1, ADPGK, MSH2, SMN1, MYO5C, GRINA, OR5A2, IL2RA, DDHD1, ZNF418, SLC35A3, CHRFAM7A, SIRT7, ANXA8, GZMA, CDC42EP1, SPTLC1, OAZ3, PAPPA, PWP1, DERL2, FZD3, PSME4, KCNMA1, SPATA24, THAP6, OR2G6, OR2B6, DISP2, MSH5, AMY2B, ELF3, ALAS2, AKAP10, APLP1, MRPL13, CERS6, FIG4, CC2D1B, SUZ12, EEF1A2, CEP131, TOP6BL, CRIPT, TAGLN, SNRPB2

Column: Table2.XLSX-T2-Gene_name
Caption: Click here for additional data file
Genes (751): ZNF665, ZNF17, OR5H1, TUT4, SYP, PHGDH, OR5A2, KCNQ1, CASP5, NLGN1, CCDC159, ZMIZ2, EMX1, OR2G6, FILIP1L, USP36, BDH2, ABCA9, COL4A6, GADD45G, XRRA1, TOGARAM1, TCEAL4, HNRNPUL1, EIF3A, GTPBP10, TUBE1, MUC19, RBIS, FSTL4, PPP1R37, ZC3HC1, FBN1, MTDH, CLPX, CCDC88A, ATP5MF-PTCD1, ZFP41, SMCO2, ZNF682, ATP5PF, GGN, MTCP1, ARL6, EPHX1, NIBAN3, ARK2C, COL27A1, TMEM79, GTF2B, SENP3, ARHGEF37, AJUBA, RTN4R, USHBP1, TAGLN, POGZ, GPLD1, L3MBTL3, LRRC2, USP15, EOLA2, MSH2, CUL9, GPR37L1, TMEM14B, PTPRD, LACTB2, KIF12, WDR48, LRRC19, HERC2, ZNF575, FGFBP2, HK2, SLC12A4, SETX, HEATR3, IRF7, OR52W1, OGN, SPTSSB, GIMAP8, ALDH1A1, SMIM12, EEF1A2, KCNAB1, CHN2, ABTB2, HECTD1, SARAF, TRIM22, ITIH1, DISP3, NUP54, KIAA1328, DAPK2, SLC38A4, FGF6, RBM25, PYROXD1, ACTC1, PEG10, SART1, ZNF517, ENAH, THAP4, GOLGA6L10, TP53, SPAG17, NOTUM, THUMPD2, PNRC2, ICAM1, GRPEL1, SPTLC1, SMIM36, PAPPA, PDIK1L, KIF13B, ZNF771, RSU1, CYP17A1, DNAJB5, BGN, NCK1, ZNF446, ARHGAP15, PPP2R3C, MRPL13, PDE8A, GRIK4, ASCL2, BOD1, CYP2C18, DISP2, CKB, NFXL1, HOMER3, ZNF442, ANXA8, COX6B2, PCLO, SLC35A3, GREB1, SMAD9, SHQ1, EDEM3, PRR5, LMO3, MYO5C, ANKRA2, TOP3B, PRKCG, LARP1, EHBP1L1, ABHD6, DDX24, CFB, ARL11, MAU2, RUNX1T1, PPEF2, BLM, TMEM187, PARD3B, ADAM21, PARN, ARMH4, ALAS2, CIMAP2, SULT1C2, PCDHA3, SMARCAD1, PSMD12, DERL2, BMAL1, COL24A1, GEN1, SLC25A19, ATR, SNX7, PLEKHA8, ADPRHL1, UBR3, PTGFRN, CCDC191, CAP2, GOLGA7B, YME1L1, ADRB2, MAP1LC3C, APPBP2, PARD6B, RFT1, TEDC2, DNLZ, ARGFX, CRIP1, SLC1A7, NDUFAF6, ADAMTS3, CFAP263, SCN2B, DGKK, EDC3, ZNF253, H4C13, TOP6BL, ZNF257, ZNF426, SEMA3A, NNAT, CYP1B1, SNX11, TMPRSS5, ZNF512, CD86, NAPB, FHAD1, GDAP1, SLC6A15, PGBD1, CAMSAP3, ANKZF1, C1QTNF8, FXN, THAP6, FSD1, SLC7A6, RGPD3, OBSL1, CCNI2, MVB12B, SLC68A1, MFN1, METTL6, FAM217B, H2AC17, CHRNE, MIS12, ZNF383, SEMA3D, CEP192, SULF1, FBXL19, FEZ1, R3HDM2, SDHAF1, KCNMB4, PSD2, KATNAL2, BACH1, CTDSPL2, QRSL1, ZNF208, KCND2, ANKRD18A, TCEANC2, RANBP6, INO80B, USP42, ATP5MK, KCNMA1, SCAF8, SORCS2, RIMBP3, GABRA1, VPS35L, FOXRED1, HUS1, ZNF221, CCNB3, GXYLT2, DYNLT1, DMD, APLP1, EXT2, NDRG4, RALGPS1, ZNF282, ATP9B, LGALS9B, RPL10A, SOAT1, PIK3C2B, ZNF117, ALKBH4, AMY2B, FIG4, TMCO1, HMGN2, LDAH, ACKR2, PTDSS2, SIRT4, ABCA7, FEM1B, RHPN1, SDC3, HNRNPL, SLC4A2, TMEM161A, WARS2, SPIB, RGMA, GZMA, ZBTB8B, ASXL1, ANKRD26, NAF1, NDE1, JRKL, SIX5, GOLGA1, ERMAP, GBP3, LMNTD2, TNFAIP3, ZNF646, FTCDNL1, TRABD2B, SOCS3, YJEFN3, G6PC1, KAT2A, NECAB2, NOP16, CEACAM1, SNRPB2, CREBZF, TBR1, PI3, TMOD1, CDK20, ZNF613, CATSPERB, CLN8, RASSF6, COQ8A, ERCC4, DCTN6, TYW1, INTS9, ZRANB3, SMC3, MAP3K7, ZNF462, NT5DC1, TAF4, GASK1A, NEB, FIZ1, TMEM45B, DNAH12, CRIPT, GRWD1, TPM2, BRD7, NKAP, ZNF99, ADAM32, SLC67A1, PSME4, SRGAP2C, SMARCA5, NFX1, ATP13A3, RARS2, UMOD, ZNF461, METTL23, CDC42EP1, REEP1, MNMIP1, TMEM218, STK11, TMEM160, DNAJC11, ZNF599, GPT2, NR1I3, CST7, DNAH9, LRP5, HDDC3, TPGS1, CCDC149, SARDH, LRRC10B, EPHB3, CSNK2A1, ADAM11, CISD1, SPTBN5, CCT2, SYT5, AP3M2, ADAT3, DTX2, PSMD11, TBC1D8B, NIF3L1, GREB1L, TSKS, PLPPR3, NEK5, PSMB8, BAZ1A, GFRAL, LTBP2, RAB3IL1, RPS19BP1, RBM4B, TMEM208, LGR4, MTARC2, EXOC5, LAMA3, CMTR2, NINL, CYP2C9, PROX1, MYZAP, ANAPC13, KLRC1, SPATA24, MTHFD1L, SYT16, MAPDA, CSNK1G2, PUS10, HDLBP, ATAD3B, AKAP10, HID1, RECQL5, PRPS2, TRIM26, CD200R1, DPYS, SF3B6, CHAF1A, ZNF432, TMC8, SIPA1L2, VPS13C, DEPP1, ASTE1, CSMD3, CHRFAM7A, STX1B, TUBB2B, PCDHAC2, MIXL1, UBE4A, CRYBG3, GPR19, SIRT7, LRRC45, ACTR5, SYCP2, U2AF2, SIGLEC12, ADCY2, HS3ST1, CX3CR1, LYSMD3, TNFRSF11A, GALNS, DEF6, SUB1, NFIX, PHYH, MESP1, PIEZO2, HNRNPAB, PELI1, LSM8, LMTK1, GAREM2, SEMA5A, NR1D1, PPIAL4C, CAMSAP1, ARRDC1, AMT, CREG2, C5orf22, SLC67A2, ACSBG2, LHPP, COL14A1, NOS2, CEP131, NES, NF1, SH3TC1, IFT81, KIF21A, NUB1, STYX, OR51B6, CROCC2, GARS1, PPIL3, COL9A2, CASP3, PAK6, ADPGK, HEMGN, TMEM120B, GUF1, ADGRD1, PML, MED26, UBFD1, CLEC2L, MMRN2, TIGIT, ADAMTSL5, NHEJ1, PTCD1, HUNK, ERI2, TRIM66, VAT1L, SLC9A2, POMP, GABRA5, SNRNP25, TMEM156, CD58, VWCE, ARG2, ASIC1, SRRM3, RD3L, TEDC1, NUP210L, SCRG1, TRIM37, RAB42, TRIM41, ERP44, GTF3C4, LSM4, NETO1, TMEM33, SSPN, COG7, OR2B6, AGAP1, PBX2, SRRM1, CFAP45, SACK1D, CDK5R2, HS3ST4, FOXP3, CILP, ACIN1, RUNX2, SMIM35, MRPL45, GRINA, MRPL17, CERS6, CMC2, NLN, LAMTOR5, ZAP70, GRIK5, NOC3L, LETMD1, HLA-DMA, XG, VSTM4, WDR17, DGCR2, FAM131B, CNBD2, GCOM1, RBL1, PACSIN3, DTX1, TAC1, PROZ, ALG14, RHBDL3, EXOC2, FTSJ3, MAB21L1, HYAL1, MIPOL1, IDE, GREP1, CEP295, RTKN, SYT13, CHRNG, MSH5, PLVAP, PSMC2, PABIR1, SPMIP1, S100PBP, CEP83, SMN1, SUZ12, CACNA1G, TNK2, LINGO3, TEX9, SIX1, DIAPH3, FZD3, HNF4A, XIAP, GAD2, ESR2, TOMM5, SH3RF1, HSPBP1, H2BC4, GRAP, CDC42BPG, UBA3, HAGHL, FAHD2A, USP43, LYST, HEG1, EPB41L4A, ARHGAP28, DSN1, RPN2, ELF3, RPS6KC1, TRIM32, XAB2, THY1, UPF1, C1QTNF1, SYT7, ACP5, CD82, TEK, RP1, ACOT2, BTN1A1, ZNF438, KNOP1, IFT80, MSR1, PPARGC1A, TMEM184B, C17orf107, PHF21A, ROS1, NR3C2, PLK1, DECR2, HGS, ZCCHC18, DNASE1L1, NYNRIN, NTN4, CDV3, USP38, SLC31A1, SCGB3A2, IL2RA, RHBDL1, PSEN2, MALT1, PHYHIP, VIRMA, PACRG, STPG3, ATOH8, TMSB15B, ZSCAN12, ERI3, ACTN2, MARK3, TGFBI, PWP1, IFT22, MUC1, ZNF688, SLC9D1, POP4, PLA2G4B, GDF15, EIF4A2, CDC40, LGI3, LPAR6, GALNT15, TMIGD2, RBFOX1, IGFBP2, GOLGA8N, ZNF418, VIPR1, CC2D1B, FBN3, SETDB1, GTF2IRD1, FAIM2, ARHGAP12, PAFAH1B1, SLC38A10, OTUD3, PERCC1, PHF24, LIPT1, OAZ3, E2F6, TFG, NUDT10, OR2L3, H4C8, SLC38A6, LPIN3, MGST2, TGFB2, NUBP2, TRO, NTN3, PBDC1, UPP1, FAHD1, RASA2, DNAJC19, MRPS17, RALGAPB, HBA2, GYPC, DDHD1, TCL1B, STC1, HDAC10, FNTA, HIVEP3, PUS7L, HPS1, GRIA4, PRKACA, EDC4

Column: Table2.XLSX-T3-Common_elements_Lists1_2; Table2.XLSX-T3-platelet_DETs_-_AD_versus_Old_sorted_by_p-value; Table2.XLSX-T3-Unnamed_11
Caption: Click here for additional data file
Genes (110): SLC9D1, CDC40, PARN, CST7, BAZ1A, STK11, EXOC2, LARP1, LYST, TMEM160, VPS13C, EXOC5, PSMD11, DDX24, ARG2, DGCR2, GTF2B, MAP3K7, RASA2, RARS2, USP15, ATP5PF, TPM2, MARK3, POMP, CMC2, DERL2, SRRM1, ARRDC1, MALT1, EIF4A2, ARHGAP15, CLEC2L, SETX, UPP1, HLA-DMA, PSME4, UPF1, FTSJ3, TRIM22, PSMB8, RBM25, LAMTOR5, PSMC2, SNRPB2, RSU1, PLEKHA8, HPS1, CSNK1G2, SUB1, GZMA, VPS35L, NFX1, CDV3, ATP5MK, WDR48, CCDC88A, CD82, CASP3, HGS, PHGDH, HMGN2, MTDH, HECTD1, CEP295, LSM4, ZMIZ2, EIF3A, SMARCA5, TUT4, YME1L1, ABCA7, RPS19BP1, DYNLT1, NUB1, HNRNPUL1, UBA3, FSTL4, IGFBP2, DNAH12, GASK1A, ZNF438, HERC2, HNRNPAB, TGFBI, BRD7, ZAP70, FIG4, SUZ12, CCT2, H4C8, H2BC4, TFG, SARAF, PSMD12, TEX9, DEF6, HDLBP, TMEM14B, ERP44, HEMGN, IRF7, NT5DC1, GARS1, SART1, PPP2R3C, SMC3, PAFAH1B1, PWP1, RPN2

Column: Table2.XLSX-T3-Unnamed_5
Caption: Click here for additional data file
Genes (108): CD82, CMC2, BAZ1A, ERP44, H4C8, RPS19BP1, TEX9, LARP1, RBM25, LAMTOR5, MALT1, LYST, EIF3A, ATP5MK, PSME4, HGS, CLEC2L, STK11, RARS2, ABCA7, HDLBP, ATP5PF, HECTD1, DGCR2, USP15, PSMB8, FTSJ3, DYNLT1, SMARCA5, ZAP70, CDC40, MAP3K7, UPP1, EXOC5, PLEKHA8, UBA3, HMGN2, EXOC2, VPS35L, SART1, HNRNPUL1, PSMD12, MTDH, IRF7, GASK1A, DEF6, SUZ12, CDV3, YME1L1, GTF2B, PARN, DDX24, UPF1, SLC9D1, TRIM22, HEMGN, FSTL4, NUB1, VPS13C, RPN2, PWP1, HERC2, CCT2, SUB1, LSM4, TGFBI, TPM2, WDR48, POMP, TFG, RSU1, DERL2, PSMD11, ZMIZ2, ZNF438, FIG4, MARK3, CST7, SNRPB2, GZMA, SMC3, TMEM160, PSMC2, TUT4, NFX1, SETX, HNRNPAB, DNAH12, IGFBP2, PHGDH, ARRDC1, RASA2, BRD7, HLA-DMA, SARAF, ARG2, PPP2R3C, EIF4A2, CEP295, PAFAH1B1, SRRM1, TMEM14B, CSNK1G2, CASP3, HPS1, ARHGAP15, CCDC88A, NT5DC1

Column: Table2.XLSX-T7-Ensembl_gene_ID; Table2.XLSX-T7-Gene_name; Table2.XLSX-T8-List2_DETs_ADvsYoung
Caption: Click here for additional data file
Genes (697): MFN1, ESR1, CCNDBP1, CR1L, GPAA1, ABL2, PLA2G15, CD82, NOC3L, SALL2, PRKX, GLT8D2, CDC6, PRKN, PRKG2, PRKCG, RRAGB, DYNC1LI2, PIP5K1C, MMP15, TMEM218, OTUD5, DPYS, ARHGEF15, KAT2A, HNRNPL, ZNF605, MOBP, ZNF286A, KCNJ5, GABRA2, TELO2, DISP2, ZNF44, CPLX1, FAAH2, AP1S1, ARRDC4, ING1, UBE3D, CCNI2, DIPK1B, KIAA2012, CCNI, PCBD1, GPD1L, ZNF677, ANAPC13, SCN2B, TNFRSF12A, CYP17A1, RBM7, NBN, L3MBTL3, EPB41L3, PDE1C, CIMIP5, TMTC4, SLIT1, LRRN2, TRPV2, STK16, SPACA9, KNOP1, GDF15, RBP1, MAP1A, IL1RAP, CYP2C9, CDKN2B, CHRNG, GCNT2, LDAH, ANXA3, CAMSAP1, TRO, ANP32E, TMEM70, RAI14, GIMAP4, ZNF268, IGF2, KLHL5, FOXRED1, IFT22, CAMK1G, ANXA8, XIRP2, GABBR1, OR2L3, CRISP3, TUBB2B, ENTPD2, ENAH, ZNF282, ADD2, NECAB2, TOR1AIP2, PLA2G4B, NXPH4, SCAPER, STN1, TMEM161A, IGF1, SLC37A4, RBM27, XYLT1, TULP4, SPEN, BBOF1, SYF2, TRIM9, NFKBID, FXYD6, ANKRD31, SP140, DEPTOR, JPH3, ARSG, PAAF1, LPIN3, SPTSSB, CEACAM8, DNAH6, PANK1, EOLA2, TNFRSF18, TNFRSF8, PERCC1, METAP1D, CDKN1C, NDUFB1, CECR2, EMB, RUMY2, PLEKHG3, PLEKHG4, SEZ6L, RECQL4, PLEKHA7, BDH1, TIGAR, PAWR, CPQ, GMCL1, GPNMB, NUDC, DNAJB5, DDHD1, CASP5, AREG, KLHDC8B, ASNSD1, ST6GALNAC1, PLEKHG5, SPARCL1, DZANK1, LYST, PPFIA3, CASZ1, GGT5, RAPH1, CLEC18A, TRHDE, EFS, PDF, NIN, CAMP, NAPB, NHERF2, SCRN1, LRRC19, TECPR1, CDV3, GRM2, DVL2, ZNF565, FIGN, CLVS2, BRF1, KCNT2, PDK4, ADGRF1, E2F7, SRPK2, OSMR, APBB2, ZNF221, LRRC74B, OSBPL3, RHBDL1, MYO5B, MIXL1, P3H3, CYP1B1, PROM2, KCND1, TPSG1, GTSE1, CYP2C18, OR5AU1, OR5H1, SMIM12, FBN3, CHST8, ARMC10, SRCIN1, FAM110A, TTC39C, RAB9B, CRACD, KLHL13, ARL16, LRGUK, PDZD2, OBSL1, TAFA5, APOC1, CLEC12B, PHACTR1, HNRNPR, GPR27, MEIS1, PRELID1, SDHAF1, RIMS1, YY1, PLA2G4C, MSC, DOHH, FCGR1A, STPG4, EBLN2, COPS7B, SLC5A4, IL4I1, KCTD9, ZNF12, PPARGC1A, ZC3HC1, MOV10, PLXNA2, SLC16A2, ABHD6, SYNPO, CEACAM6, IGSF3, FXN, RUVBL1, DNASE1L2, TIMM29, SH2D3A, GPX2, ADAMTSL5, TNFAIP6, HDAC10, SUMO4, CHRM3, DMPK, PAFAH1B1, CENPV, AOC3, WWC3, CXCL5, DEF6, FAM114A1, ZFY, PDE1A, TLE5, C1orf115, VPS33B, NUB1, SLC66A3, IGSF8, SULF1, PITPNM1, IL18, NR3C2, TRIM37, HOXB6, GPT, CIMAP1A, SSPN, NUDT4B, INHBA, ARHGEF17, SHC1, PSMD12, PLVAP, UCK1, SUMO1, DTD2, MAP4K3, ZC3H10, ERCC3, SH2B2, CRIP2, FRY, PEG10, BEAN1, AEBP1, GTF2H2C, UTP18, ADGRD1, ROCK1, EDC3, AICDA, OGN, CDC42BPG, RNF43, PIWIL4, ADAMTS17, SCARA5, SMPD1, ZNF324B, LARGE2, ARK2C, COL14A1, NYNRIN, C1orf226, LYVE1, ZNF678, MUC1, NDUFA9, DEPDC4, SLC35A3, ITSN1, BOC, FHL2, PLEKHA6, NDUFAF4, PBX2, TAC4, PLPP6, ACTN2, LRRC4B, BBS7, SPICE1, LMO3, FBXO33, SERPINF1, NRIP2, SEMA3A, RPN2, OR3A3, BLTP1, AIF1, FADS2, VASH1, DDR1, PTCD1, TLR5, CIAO3, COL4A6, SPDYE18, CLSTN2, TEX9, MSX1, STIMATE, GRIK4, RFC5, ALDH18A1, IRAK2, ACADSB, RIOX2, B3GALT5, ZNF778, ANKRD18A, SLC7A3, NTHL1, CTBS, IVD, ZC3H4, CFAP58, ERI2, SGCB, DNAAF4, TRNT1, THYN1, FMN1, RBM24, PTGIS, CRY2, RAD54L, OLR1, SETX, ZDHHC9, RCOR2, ZBTB8B, INO80C, ENTPD5, GABRR2, GNE, NUDT13, H4C11, TMCO6, FAM107A, DLGAP3, RFC1, FAM3C, CFAP99, MAB21L1, UTP20, CATSPERT, UBR3, FAM186B, PIGK, IL20RB, WFDC8, CPEB1, C2orf81, NES, SLC25A13, PPCDC, NMNAT1, ACSBG2, UBE2E2, GRIA4, PCNT, ENTREP2, FAM53A, TRIM26, CILK1, RNPEPL1, NSUN3, FOXK2, P2RX7, SNTB2, PXMP4, TMC1, PRR16, ERG, EVA1B, OTX1, REST, LCN12, EMC4, STMN3, DGKQ, TOMM34, ZNF599, KLHL32, NAA30, ACYP2, RNF135, ADGRG7, SRGAP2C, ALPK3, IL12A, GK5, MTFR2, RNF150, SRGAP1, ACOT2, HLA-DRB5, TSPAN12, UST, FXYD7, KYAT3, ZFP64, CERS3, LDB2, RBFOX1, THOC1, NCOR2, GABRB3, KRT31, PNKP, ZNF429, CLEC2L, AIFM1, ODAPH, MYH15, C10orf88, YES1, OR51B6, SLC25A36, UBLCP1, DGCR6, TNS4, CLN5, GLMN, HGD, RBSN, PCSK2, KMT2A, H1-6, MRM2, FANCM, HCST, TOMM7, TBR1, ZHX1-C8orf76, UBE2N, PNPLA1, LPCAT3, METTL23, PGBD2, ZFHX2, HUNK, ZNF468, SPTLC3, CCNH, TMEM120B, HES2, ROR1, GLIS3, PSMB7, ABCC6, KATNA1, GTF3C4, DUX4, THSD4, FMO1, ADCY2, BCL2A1, ZNF169, E2F6, KLF15, ZNF668, DDIT4, IRAK1BP1, GTF3C3, RHBDD2, SAXO2, PRCD, ASTE1, GREB1L, SLC35E4, SYT4, THAP6, TWF1, RIC1, SULT1C2, TENM2, POGZ, PSMB8, ASAH2, RPS10-NUDT3, PLET1, TMEM74B, TXNRD3, L3MBTL4, LZTS1, ITPKA, SLC35F5, SGSM2, BSND, BAMBI, EPGN, TNFRSF11A, KCNT1, ACOT13, EDN1, KCNQ4, WWC1, SYT7, EPHB3, PHF3, LRP2BP, FAM8A1, HNRNPUL2, ZNF418, MCOLN1, TPCN1, ATRNL1, PYROXD1, PDZK1IP1, TPM2, ANP32B, EFCAB8, ANKRD34A, HOXA10, MAP9, ZNF441, ABCA5, ZNF518B, SLC6A15, TSPO2, GLB1L2, ORC1, LRRC36, DLEU7, PRDM11, GLOD5, PROSER1, GDAP1L1, PRDM5, CNTNAP1, CYTH3, NECAB3, ST6GALNAC4, DDX23, COL9A2, IGFBP2, PPIL3, RPP40, SDS, MED9, ACSL3, MVB12B, HILPDA, PLPPR4, CD200R1, DPY30, MGAT5B, KIFC1, ZNF32, GPATCH4, CA5B, SPRED1, EPC2, WDR26, BACH1, MPRIP, ERVFRD-1, CACNA1G, RTF2, TSTD3P, MYD88, KIF13B, FAM217B, NAP1L3, NPAS3, DEPP1, ARFGAP3, RASA4B, RNASE10, PACSIN3, NEK2, RNF157, MAU2, DRC3, CYP4F22, FZD3, KDR, TTLL12, NSMCE1, SH2D2A, SLCO4A1, TBC1D12, RHBDL3, AMT, DOLPP1, ACTG2, PRELID3A, USP43, SIX5, TRMT2A, CEP152, DLK2, HEXIM2, MARVELD1, L3MBTL1, TTC24, SHQ1, OSBPL9, EMC1, NIPAL2, ABCA13, SKIL, TBX19, NASP, SFXN4, GOLGA8B, IPMK, TDRD6, STC1, FKBP6, KMT2B, ZNF136, PAPPA, PHYHD1, KCNE3, NID2, DHPS, SIRT7, NBPF14, PRDX4, SRRM1, NOTUM, SCARA3, ZNF568, CISD2, ELP2, CADM4, PHF1, APBA2, TMEM187, SLC28A2, NINL, MAD2L1BP, ZNF594, SPTY2D1, ZNF835, CISD1, URGCP

Column: Table2.XLSX-T8-Common_elements_Lists1_2; Table2.XLSX-T8-platelet_DETs_-_AD_versus_Young_sorted_by_p-value; Table2.XLSX-T8-Unnamed_11
Caption: Click here for additional data file
Genes (93): SRRM1, UBE2N, RNPEPL1, PIGK, NDUFB1, PIP5K1C, CCNDBP1, BLTP1, UTP18, SPEN, AIF1, TLE5, STN1, L3MBTL1, GMCL1, CLEC2L, PDZK1IP1, CXCL5, SRPK2, KMT2A, HCST, UBLCP1, SP140, CCNH, TEX9, PHF1, NUDC, WWC3, NBN, SCAPER, ARFGAP3, ZNF778, TPM2, HGD, GPAA1, ANXA3, PSMD12, CD82, FHL2, HNRNPR, WDR26, EPB41L3, MAP1A, OSBPL9, ROCK1, RPN2, DEF6, ACYP2, RFC1, SUMO1, TOMM7, PHF3, PSMB8, LPCAT3, SETX, CPQ, ERCC3, YY1, ELP2, TPCN1, THYN1, SH2B2, CDV3, MEIS1, KLHDC8B, SYF2, RTF2, NASP, REST, MPRIP, NUB1, PCNT, KLHL5, CCNI, TMEM70, PSMB7, ENTPD5, EMC4, NIN, ITSN1, DHPS, CHST8, NSMCE1, PLA2G4C, PAFAH1B1, RBM27, ANP32B, IGFBP2, PITPNM1, OTUD5, PRELID1, LYST, TLR5

Column: Table2.XLSX-T12-Ensembl_gene_ID; Table2.XLSX-T13-List2_DETs_OldvsYoung
Caption: Click here for additional data file
Genes (724): PLXNA3, COQ8A, PPP1R3F, PARN, STK11, SEC61A2, SHTN1, LCORL, ZGPAT, PPIG, IGFBP7, SPATA2L, CCDC85A, ZBTB43, PIP5K1C, RTKN, ACP5, CDH5, KYAT1, PLXNA2, NDRG4, FBXO33, DDR1, WDR5B, ZNF605, ZNF114, SFMBT1, DPY30, LCN12, SHISA8, FTCDNL1, COX6B2, MYO1B, OTUD5, CACNG5, POLR3B, SVIL, TYROBP, TOP3B, TBCE, GLT8D2, DTYMK, SPIDR, PREX2, CPEB1, GATA2, RP1, SUPT20H, DGAT2, HINT3, EYA3, AGAP1, MASP2, CCDC85C, LRRC10B, BACC1, OPLAH, APLP1, CBLIF, POLD4, NID2, ATXN7L3, YY1AP1, USP42, CLEC1A, NCK1, BOC, TNFSF14, RMDN2, ZNF665, GRM2, ATMIN, EZH1, PTPRA, AK9, CECR2, ZNF716, ASTL, ANKHD1, CCNH, ARL3, ATAD3B, UTP20, CCZ1B, ACBD4, SLC3A1, LSM14A, RTN4R, NCOA3, GDF11, C20orf203, NR1H2, PDZK1IP1, HSPA12B, BBS7, MYL2, CD109, MRM2, ACOX2, SPATA24, GPR37L1, ATL2, PTDSS2, KCNT2, TOR3A, ZNF444, TMSB15C, KGD4, ADAD2, IPCEF1, SEC61A1, RIC1, ATXN3, SLC5A4, LILRB5, FLRT2, FAM107A, TIGIT, EPN2, RBL1, MBOAT2, ERI3, JADE3, YPEL3, TBC1D4, IL12A, ENDOG, HOXA3, PGR, CIMAP2, HAS3, SPTBN5, ORC1, TRAPPC2B, SIKE1, TRIM41, TNS4, PDE1C, PRR16, GPC3, PDE7B, MAPDA, ATG4D, C1orf115, DIAPH3, PRKN, EPOP, TMEM200A, AP3S2, C7orf25, PRDX4, RBMXL1, EXOC7, MAP9, PROZ, DNASE1L2, PLIN5, STPG4, PLEKHG4, KRT31, SHC1, SRSF10, HSPA4L, GABRA5, NUP85, GINS4, XG, POLA1, G6PC1, ZNF99, CST7, SLC7A3, RALY, MYOZ2, ATXN7L1, CCNB3, ROM1, MRPL17, ADRA2C, PUS7L, SPARCL1, NOL11, NXPH4, FGFR4, TBC1D19, CRYBG3, NFXL1, TENM2, DRC3, SLC9A6, TENM4, PRDM5, PAG1, THOC1, GLOD5, SEMA3D, ADNP2, B3GALT1, PLET1, UBE2C, ANKZF1, VSIG10, KIF26A, CEP43, PPP1R12C, GIT2, PTPRT, CTNNA3, SPRN, RYK, CAMP, ANO2, UCK1, CERS6, ANK1, MMAA, PDE1A, ABHD17B, GTF3C3, ZSCAN12, IL20RB, INPP5B, PROM2, CACNG8, MPRIP, ZNF678, ADM, HCFC1R1, AKAP8L, XPO1, CTTNBP2NL, CDC14A, SOX13, ZHX1, FRRS1, TNFRSF12A, CNTFR, ANKRA2, ABCD1, MT1X, CBX6, KIF18B, TLCD1, FBRS, IGFBP4, MGST2, KLHL5, SPOUT1, SIRT5, MRAP2, LSM2, ABCA5, RBM27, GPR141, NUDT4B, SOAT1, RIMS4, TRABD2B, RUNX2, CFAP298, RAI14, HBA1, IFITM3, NIPAL2, TRIM3, PHF24, FRY, RB1CC1, TNFAIP6, RFX3, CEP152, MUC19, ANK2, STN1, FIGN, SFXN4, ZNF680, LRRC2, EPGN, MTARC2, GADD45G, H2AC15, RGPD3, FAM81A, AKT1, TMEM209, DGKQ, GPNMB, SH3BP4, ARL11, SLC16A2, ZNF397, PALM2AKAP2, MRPL13, FAM186B, CA5B, TEFM, LEPROTL1, S100A10, NCAPG2, ZNF639, CSMD1, GLRX3, ADAT3, THY1, CREBBP, DOLPP1, TRIM22, VIRMA, SAMD4A, RPN1, LARP1, AKAP10, TMX3, CHD7, IDE, SGCB, IGF1, EDEM3, ZNF682, DIO2, ABHD2, SLC37A3, ALG14, TP53, ARMC2, ARB2A, MACROH2A2, METTL6, JPH3, SMAD3, CYSTM1, SCEL, SMPD1, HDDC3, ZDHHC19, ACADSB, SNX21, MAP3K7, NHERF2, TRIM21, CLEC6A, UBR5, PEX19, DTNB, RAPH1, FOXJ3, VPS28, UBE2E2, FAHD2A, CLIC5, MSANTD5, POM121C, MIS12, TRPM6, LBX2, OSBPL9, RBM4B, THAP11, RABGGTB, DYNC2LI1, CNTNAP1, CYP4A22, SLC9B2, C5orf22, HLA-DRB5, MIB2, SNTB2, CCDC149, TBC1D3C, PCYOX1, RHBDF1, LZTS1, ERG, HECA, MTG1, CEP78, EPB41L3, INSIG2, GPATCH4, TOGARAM2, MACROD2, RNF207, C2orf81, ZNF577, RIMBP3, TRAPPC5, ECHDC3, KMT2D, NARS1, TRHDE, MGAT5B, SLC68A1, NEUROD2, PELI2, PCF11, OR10AD1, NUDT13, MUC2, ATP5F1D, SHROOM3, SLC22A31, PDE8A, CABP4, RHBDD2, CEBPZOS, FANCD2, ZNF44, ATP5MK, ITPR1, POU6F1, ERLEC1, NTN3, CSNK1G2, SEMA5A, ZNF483, EVA1B, FBN1, SMPDL3B, SPTLC2, PROCR, ACOT13, JAKMIP2, AKR1C3, TNNI3, ANKRD18A, PIEZO2, INTS8, SMC5, BCL2L12, PHF7, RGPD8, FSAF1, TMLHE, MBD2, TMPRSS15, CCDC38, CATSPERB, OPCML, LAMC3, OR52W1, CLEC18C, HSPBAP1, CENPS-CORT, IRAK1BP1, TMEM69, TNK2, OR3A3, APOO, DDX27, ZNF423, FANCC, PGBD1, ZNF688, DTD2, RD3L, ALG13, KCTD19, EXD1, COXFA4L2, JRKL, LMTK1, DCTN6, DLK2, AP1S3, GIPC3, NDE1, PRICKLE1, PDIK1L, HPF1, GRIP1, ZFTA, NUP62CL, SUZ12, SFR1, TULP4, POLR2M, ZNF84, MTDH, IDO1, CCS, GAREM2, TMEM216, NELL2, ALPK3, SLC60A2, TMEM245, CATIP, NUTM1, MAP4K3, SYT2, DNAJC25-GNG10, DDX60, COL6A6, UBE2QL1, DYSF, ALKBH4, ZNF862, OR2A1, CD63, SSBP4, RBM6, MIDN, RPS9, HROB, IGF2, FCGR2B, ZFY, USP7, IQCK, FKBP2, ASPH, SMAD1, SOCS3, SGF29, HGD, PANK1, CACNG7, PACC1, TCEANC2, CYFIP1, PIAS3, GXYLT2, ABLIM1, ANXA3, ABCG2, GAD2, FIZ1, NKIRAS1, CASK, ACSL3, ZNF230, DEFA3, ZFAND6, RYR1, OR2G6, HTATSF1, RABL2B, TNS2, SYT5, SLC3A2, TM7SF3, TK2, PCGF3, FBXL19, TP53TG3D, BHMT2, ISL2, HNF4G, DKC1, HIC2, IGSF3, TMEM68, KDM2B, CHRFAM7A, FGGY, SLC9A9, RNF216, SUPV3L1, CCDC3, VPS18, MS4A10, UPP1, COP1, ZNF730, HNF4A, NDC80, UCHL3, TMEM26, EFCAB10, ZNF692, IFITM2, MBD3, NACC2, AOC3, MPHOSPH8, SMN1, ADAP1, RAG1, ICAM5, RPS4Y1, ZNF438, BBS10, PPFIA3, ASXL1, HUS1, HBA2, IPO7, RNF152, HMG20B, AMPD2, LPAR6, LHPP, ZEB1, INTS2, CEP83, KRTCAP3, RITA1, EBF4, RGMA, ATP2B1, C14orf119, LRRC36, LITAF, PLS3, TPSG1, CNTNAP2, HCFC1, SH3RF1, OCIAD2, MAPKAPK5, DIPK1B, MYSM1, CGN, OFD1, LETMD1, IRF7, BRI3, POGK, BASP1, CENPP, CUX2, GPR42, MROH7, RECQL5, NT5C, ZNF765, FAM81B, IPO11, CSF1, CNEP1R1, ADGRG7, PPP1R37, EED, TMCC3, OR5AU1, ASIC2, MAST1, FZD6, POP4, MOBP, GBF1, RGL4, DDX23, CMTR2, NHERF1, MT3, CFB, TXNRD3, NPFF, RNF121, HGS, ZMYND12, NUP37, RNF128, BRCA2, C17orf107, NUDT7, COPS7B, BMPR2, SEC31A, ITPRIPL1, SYCP2, EXOC3L4, ANAPC7, AZIN2, PCSK2, TSPYL2, SAXO2, CFAP263, DARS1, GPT2, ING1, UCHL5, PCBD1, PCDHA3, FHIT, ZNF559-ZNF177, LRRC45, AKAP1, ACP6, PI3, ADAM17, SCG2, EPPIN, DEUP1, XAF1, SHBG, ATR, DNAI4, POMGNT1, EXT2, MMP1, PRMT5, CRYM, MCAM, PAN2, TAF4, FAXC, GARS1, TXNDC16, GLI2, GPR52, CEBPB, ATOSB, RSAD2, TGFB2, C11orf96, CATSPER2, GNRH1, TTBK2, SERPINH1, SOCS7, FXN, DDX19B, LGI3, RALGPS1, ZNF738, RBM25, NHEJ1, VASH1, RALBP1, VPS13C, ST6GALNAC5
